Paper: PMC12010624
Source: Rummagene, which extracts columns of genes from supplementary tables. Genes are given as human symbols even where the study used another organism, and not in the table's order.

Column: 12964_2025_2191_MOESM2_ESM.docx-1-Gene
Genes (20): APC AXIN1 CCND1 CDH1 CDK1 CDX2 DAB2 DVL1 ELOA GAPDH GATA3 IBSP MYC OCLN SLC8A2 SUPT4H1 TEAD4 TJP1 UBTFL1 YAP1
